Paper: PMC13700901
Source: Rummagene, which extracts columns of genes from supplementary tables. Genes are given as human symbols even where the study used another organism, and not in the table's order.

Column: v1.xml-Table_2-Gene
Genes (7): GAPDH GCLC GCLM GPX4 HMOX1 NQO1 SOD1
